Paper: PMC10070876
Source: Rummagene, which extracts columns of genes from supplementary tables. Genes are given as human symbols even where the study used another organism, and not in the table's order.

Column: Table_1.xlsx-S5_Table-Unnamed_1
Caption: Click here for additional data file
Genes (39): FCGR2B, TBX20, ADRB1, PLEKHA1, MTNR1B, LCORL, ZBTB7B, HMGA1, EBF1, PTCH1, ITPR2, ADCY5, EPAS1, MLXIPL, LPAR1, GNA12, KREMEN1, HHIP, IGF2BP3, ABCC9, MAFB, STRBP, INS-IGF2, CPA3, JAG1, CLDN7, HMGA2, PTH1R, PHF19, NRIP1, SREBF2, ATAD2B, ESR1, CDKAL1, L3MBTL3, IGF1, IGF1R, SLC45A4, FES

Column: Table_1.xlsx-S6_Table-Unnamed_1
Caption: Click here for additional data file
Genes (22): MC4R, ALKAL2, ELP3, TMEM18, SLC39A8, NEDD4L, GALNT10, FTO, CMKLR2, BCDIN3D, PRRC2A, TFAP2B, GNPDA2, SLC45A3, GNAI3, CADM1, SEC16B, ADCY3, METTL15, GPRC5B, NEGR1, BDNF

Column: Table_1.xlsx-S7_Table-Unnamed_1
Caption: Click here for additional data file
Genes (272): BAIAP2, SHBG, TNRC6A, ADAMTSL3, MAST4, GGNBP2, GNAI2, CTNNBL1, CCDC171, ZSWIM6, LRP1B, CMIP, BCL7C, MCMBP, RPTOR, ZDHHC1, LIN28B, OLFM4, TRIP11, TMEM18, GP2, LRRTM4, CCK, GTF3A, CADM1, LEP, TMEM161B, MBD2, GPR61, GFRAL, ADAMTS10, NPY, RB1CC1, PGC, ADCYAP1, EFEMP2, PLA2G4A, ANKS1B, KCTD8, TTBK1, HOXB3, ZC3H7B, MAGI2, AMPD1, NMUR2, GATAD2A, CNOT9, SLC41A1, GPD1, IL34, RELN, PRKD1, PRKAR1B, H4C8, BCL11A, LMX1B, GNAS, AEBP2, EDEM3, MED13L, BDNF, SIM1, ETV5, PTBP2, ACAN, EBF1, SPRED2, DGKZ, NYAP1, NPFFR1, PITPNC1, TCP11, TUSC3, TUSC1, CD59, CPNE8, KCNT2, ZBTB48, ROBO2, BANK1, NUDT12, PCDH18, LST1, RASA2, KDM4C, LEPR, METTL15, ADAMTS17, DMRTA2, PRKG2, RBMS1, PAX2, ZNF462, IMMP2L, NEGR1, EBF2, RGS7BP, FLT3, MFAP3, PIK3C3, PATJ, ETS2, ANAPC4, LRRC37A2, MOV10, MLIP, HDGFL1, ZDBF2, PPP6R3, TMCO5A, FAM120A, HLA-B, CADM2, PFKP, NF1, EPS15L1, DGKH, SEL1L, CDH5, ELP3, SCGB1A1, ZC3H4, MACROD2, TNRC6B, TLR4, JHY, CAMKMT, BMP2, ARHGEF26, FANCL, ETV6, DNAJB9, DNAJB4, BBS9, SEC16B, ADCY3, MC4R, PCDH7, PRLHR, FARP2, SANBR, BTBD7, FHIT, KSR2, CBLN4, VGLL2, TLX3, OPRK1, R3HDM2, UPK3B, NDUFS3, LTO1, KCNJ6, ZNF536, CALCRL, MTMR11, NMBR, ALKAL2, FOLH1, ZNF184, STXBP1, HHIP, CCER1, RERE, TRAF3, CAMTA1, BCL7A, PLA2G15, ARHGEF2, LINGO2, NPC1, PCDH9, YTHDF3, CADPS, MAGI1, AKAP6, HNF4G, ALK, KIRREL3, MAP2K5, SLC35D1, CPNE4, HLA-DQB1, CMKLR2, CLDN23, C12orf42, MAPK1, CTBP2, SALL1, CELF2, DNMT3A, FOCAD, ADCY9, CELA2B, SSH3, CSMD1, NRXN3, SPAG17, CGGBP1, XKR6, PKHD1, BCAT1, TSNARE1, RBM26, CAMK2G, TSBP1, SSBP3, NTM, RYBP, RARB, OPRM1, DLK1, GNGT1, ATG7, CHCHD7, LMBR1L, FGFR1, C4orf33, TRIM27, EXOC7, HDAC4, MSRA, SH2B1, NTRK2, CACNA1D, CCDC39, TNNI3K, SMG6, RAB27B, RBFOX2, FUT2, AP3B1, PPHLN1, GNPDA2, SIPA1L2, ECE1, GPRC5B, HMGA2, NFATC1, VPS26A, GIPR, PRKAR1A, ZNF710, GPR63, PCSK2, IFT56, WNK1, CBLN1, FTO, HLA-A, POU3F2, GRID1, RHCG, PCDH17, GCN1, FOXA2, ETAA1, POC5, PDE10A, ACVR2B, FAIM2, COL21A1, TFAP2B, LRRC25, SEMA6D, NEK10, MRAS, RBBP6, CDC25A, PDE4B, NDN, ZBTB7C
